Paper: PMC5323210 (part 2 of 2)
Gene lists read by software from the paper's tables and supplementary files (Rummagene). Names were converted to human gene symbols, whatever the organism studied; row order is not kept.

Column: oncotarget-07-66003-s003.xlsx-Up_CKI1mgVSCtrl_48hr-Gene_ID
Caption: 2 mg/mL CKI and 5-FU for 24 or 48 hours respectively (Figure 2 and **Supplementary Table 2**)
Genes (60): UGT1A1 WWC3 DDIT3 SLC7A11 AKR1C1 PAQR6 S1PR3 WIPI1 NQO1 ENTPD1 UGT1A7 SAT1 AKR1B1 TXNRD1 C14orf132 UGT1A3 GNS TXNIP TRIM16 RAB29 LRP2 SLC38A6 UGT1A8 UCHL1 DHRS2 UGT1A5 AKR1C3 ABCG2 UGT1A10 CMBL HMOX1 FOXO4 SEC14L1 RFTN1 UST ALS2CL ABCC2 LOXL2 ZMYND8 AKR1C2 UGT1A6 SCPEP1 FAM184A GABARAPL1 CYP1B1 PPIC SUMF1 TMPRSS2 CALCOCO1 NOS3 TMOD2 GSTM3 RRAGD CYP1A1 UGT1A9 FTH1 PHEX ABCC5 PLEKHG4 UGT1A4

Column: oncotarget-07-66003-s003.xlsx-Down_CKI1mgVSCtrl_48hr-Gene_ID
Caption: 2 mg/mL CKI and 5-FU for 24 or 48 hours respectively (Figure 2 and **Supplementary Table 2**)
Genes (98): GSTO1 MGP KLC3 SPRR1B INHA RET GRWD1 TIMP3 MARVELD1 ICAM3 HSPBP1 HNRNPAB MAOB DHRS4L2 GFRA2 IL4R GABRD AQP3 P2RX5 IL20 ISG15 NPEPL1 SERPINH1 TGM2 PTGES DDX56 STMN3 PRKAR1B H2AJ FCMR PLEKHA4 TEDC1 ATF5 TP53 MRTO4 CCDC86 RRS1 SLC35A4 TNFRSF18 SEMA3B MCM5 MCM7 SEMA6B PRSS23 PDZK1 VGF POLR2G CBFA2T3 PLK1 TYRO3 BMP7 IFITM3 TRMT61A NME1 KCNF1 GFRA1 GABBR2 PYCR1 ADORA1 PITX1 KRTDAP IMP4 H2BC12 B4GALT1 ATP5F1D ENDOG SRM IFITM2 SULT2B1 DOK7 H2AX LY6G5C NUDC OAS3 RIMS4 F12 CTXN1 IFITM1 MARCKSL1 IGSF1 TUBA1B NOL3 STEAP3 SMOX DMTN KCNK15 DOK1 CDT1 TMPRSS3 CRABP1 DPYSL4 TFF1 MTFP1 PLP2 GAL KIF22 UBE2C SNAI1

Column: oncotarget-07-66003-s003.xlsx-Up_CKI2mgVSCtrl_48hr-Gene_ID
Caption: 2 mg/mL CKI and 5-FU for 24 or 48 hours respectively (Figure 2 and **Supplementary Table 2**)
Genes (728): SENP5 BRWD3 P3H1 DGKE KIAA1217 ARHGAP29 NBR1 IQCN ARID4A HEATR5A CHM GOLGA8B METTL14 GPX2 SERINC3 CAMLG SCOC ATG4A SOAT1 NCKAP1 RELL1 MFSD11 CEBPZOS VMP1 PLEKHF1 SERINC1 TPP1 ZNF879 PTPN12 FYN RB1CC1 PGM2L1 ORC4 NAA30 SEC61A2 DENND4C FEM1B FAM177A1 ZNF595 SLC25A51 PCYOX1 CCNG1 COMMD3 MIA2 FAM8A1 TUBA4A RGPD5 CACUL1 ZNF292 VPS4B TACC2 RIT1 ACSL1 SLC7A8 EPB41L5 MAL2 TBC1D3 PFDN4 UGT1A10 BBX CLEC7A RNFT1 ZNF28 WSB1 GOLPH3L UBE2B ZNF770 TASOR WDFY1 TBC1D3L KLHL12 AKR1B10 GSTM4 GOPC SLC6A6 GTF2H1 NUCB2 SS18L1 MIMS2 TTC39C EPAS1 ZNF615 PAQR6 CYP4F11 RNF103 ZNF217 STAM2 PCMTD2 NQO1 MINDY3 ARL8B RCBTB1 ZFP62 TMEM45B SCNN1A OGT MEAF6 THAP8 FMO4 GINM1 METTL5 TBC1D23 TAOK3 CTSL TMEM260 PRKAB2 SH3YL1 ATG2B BCAR3 SLC35A5 CA5B TXNRD1 SLC22A4 TMEM41B ATXN3 CAST KLHL7 STYX SOX11 OPTN ASAH1 NFIL3 SLC7A11 SEC14L1 ABCG1 RAP1GAP GLCCI1 VPS26C TMEM116 ZKSCAN1 FBXO3 SLC35F5 ABHD4 IFTAP R3HDM2 ZC3H12D FRMD3 FBXO48 UGT1A1 SCYL3 ITGAV IDI1 UCHL1 PTGR1 RALGAPA1 VPS13A BIRC2 UFM1 ZNF165 GABBR1 HSDL1 SRXN1 TESK2 STOM NRP1 ARHGAP35 NHLRC3 NPNT IFRD1 GSTM3 KLHDC2 RALGPS1 HMOX1 WIPI1 RNF149 PJA2 GALNT3 KTN1 BDH2 TCEA1 CTTNBP2NL MPP7 ATP1B1 ATG9B STX1A NEK8 CD24 PNPLA7 TBC1D3H KIAA1958 SVBP SIKE1 WDR26 CAB39 ARMCX1 WWC3 ITPRIPL2 FBXL20 ACTR6 TBC1D3B LETMD1 RAB2B CALU ITM2B DHX40 TMEM50B DRAM1 MOB1A ENTPD4 TMEM25 TES ABCC5 UBE2H TBC1D9 BBS4 H4C5 POU2F3 KLHL24 GADD45A CEP95 JAG1 TERF2IP SMIM14 ZNF875 C1GALT1 GOLGA6L9 ZNRF2 POC1B NAPG ZFAND6 ERGIC2 FAM171B BTG1 DPY19L4 TULP4 GULP1 PICALM TMOD2 FUT8 ABCA5 LURAP1L GNA13 DDIT3 GLRX GCLM NDUFB5 RHOQ PLA2G12A EIF4A2 CUL4B GABARAPL2 PPP1R3E WDR19 CCSER2 MACIR ZNF12 SLF2 MANBA DMTF1 MXI1 NCOA3 FAM184A CLCN6 TRPM7 TACC1 KLHL5 HILPDA ZFP90 CLMN SPAG9 CALCOCO1 TMEM39A INSIG1 C2 ICA1 ZFAND5 PINK1 LOXL2 PRPF39 FTL ABHD3 RRAGD EIF1B TRIM16 SLC9D1 PLCXD3 SLC33A1 RNF114 ARRDC3 PANK2 GNE ZNF766 USP12 HECA CA4 TMEM161B PHEX DOP1B HTATIP2 UGT1A3 AGTPBP1 TMEM59 STX3 GPNMB GDF15 TLCD2 DSTN ADAM23 TMEM123 TMPRSS2 ME1 NPIPB5 AKR1C2 BICDL2 SCPEP1 H3C12 LARP4 CPEB2 FAM220A SPG11 CD44 IDH1 LHFPL2 ACP6 DYRK2 ZNF235 JAKMIP3 ZNF227 MYLIP EZH1 CLDND1 ZNF354A KIF3A ENTPD1 RFTN1 LRP11 RND3 MTIF3 HINT3 TP53INP1 EFR3A TRIM13 KIFC2 SPRY1 ARRDC4 GET1 AHCYL1 FECH COL11A2 LYSMD3 ZNF277 TSPAN31 CACNG1 ZMAT3 TMEM86A FAM149B1 SCYL2 ZFAND1 YPEL5 TSC22D1 NABP1 COL7A1 NEBL LTA4H NUFIP2 SCARB2 RAB29 FOXN2 BEST1 RRAGC STARD4 ZNF337 ZNF302 DCUN1D1 ZBTB10 FOXO4 GOLGA6L10 ETFA GPR137B CYP1A1 ATG14 TBC1D3F SLC38A2 UGT1A8 THEM4 TAX1BP1 S1PR3 LYST INPP4A SDCBP C18orf32 TCP11L1 GLS TOR1AIP2 MRPL42 WASHC4 SEL1L3 TMEM65 UGT1A7 INTS6 FEZ2 SCIN TMEM263 MLLT11 LARP6 PCNX1 SLC16A4 GSKIP RBL2 IFT57 HS6ST3 APOE APPBP2 KCNS3 ARK2N PDZD7 RAB30 ADAM17 SNX25 MXD1 VAMP4 NANOS1 ATP6V0E1 MAP1B ZNF10 UGDH CSRNP2 NR1D2 INTS8 DDIT4 CMBL PEX13 CCDC186 EIF5 TRAPPC6B SAT1 MAN2C1 FAM229B NPAS1 MYO15B SAMD8 VPS26A DNAJC10 CGGBP1 CCDC183 STX16 PPT1 RNF146 SEMA6A USP53 ELF3 SLC17A5 ABCB6 FAM227B PHKB MIA3 DNAJB9 SOS2 GCSH LIMA1 DENND3 YIPF6 SAMD12 ATP6V1A TRIQK NBPF11 ADGRV1 PEX1 VEGFA PTK2 DNAJC25-GNG10 LNPK SUMO1 CCDC93 NUPR1 HYCC2 TBC1D20 NFKBIZ MFN1 CEP170 SERINC2 CDC50A WWP1 RWDD1 TRAFD1 TBC1D3K TIPARP ARMCX3 PBXIP1 UBXN4 INSIG2 VPS8 ZNF658 RAB5A TTC14 GCLC TMEM126B GDE1 LRIG2 OSBPL9 SLC35A3 PFKFB2 JMY NFAT5 SLC30A9 PPIC PPM1A ZMYM5 RAB9A NRCAM CPEB4 FNBP4 PPP1R2 FBXO2 ZNF90 FAM107B MINPP1 CCNI PRXL2A MSMO1 LGALSL SLC48A1 MPP3 ATP6V1C1 FTH1 UGT1A5 SHOC2 YPEL2 FBXL13 ZMYND8 CATSPERG ABLIM3 ABTB1 ANO6 FNIP1 PAK2 ALS2 DTWD1 ZNF780B LRP2 ALCAM ITCH COMMD3-BMI1 MBTD1 TCEAL8 CDC37L1 MAF SLC46A3 NDRG3 PARP6 RGPD8 AKR1C1 GABARAPL1 BRWD1 HBP1 ENPP5 ITFG1 NXPE3 NPIPB3 TMEM106B SLC38A6 CYP1B1 DCUN1D4 CREBZF TNFRSF11B MAP3K2 DNAJC16 ZNF274 CUTC BLOC1S5 NCBP2 LPIN1 TMEM135 SNAPC3 ACBD4 CCNG2 GPBP1L1 UGT1A9 TMEM167B FOXN3 PAWR ZFC3H1 HABP4 LAMA3 SYNJ2BP FAM199X KCMF1 NPC2 HERC4 MAP2 ANKRD23 CENATAC TMEM37 BEX4 KDM5B PLEKHA8 GOLM2 ABCG2 MAP1LC3B CMTM6 TSC22D3 ALDH3A2 MYSM1 CYP51A1 HSPA13 RIOK3 ARL6IP5 KLRG2 HEATR5B HPS3 RNF19A CD46 CCPG1 CHUK POMP RTN4 TBC1D3C ALS2CL SOWAHC MRS2 EIF3E BCL6 PRPF40B CYP1A2 MAPK6 SUMF1 PABPC1L TXNIP GOLGA8A CPXM2 GRAMD2B CRBN PIGX YIPF1 ATP6V1E1 ARL6 GNS RRM2B CHURC1 RABEP1 OSER1 ZBTB21 ACSL3 METTL9 RAB3IP NOS3 ASF1A MITF SPIRE1 LAMP2 C14orf132 ABCC2 TGIF1 TUFT1 FAM110C ATP8B2 RNF170 NAMPT MBOAT1 ZNF333 TRIM37 KIF3C DPYSL2 ATOSA ACSS2 P4HA1 SLC25A36 RGPD6 ZNF550 TSC1 WNT6 ORMDL1 SH3BGRL2 THBS3 PSG9 SC5D GCA SUCO AMDHD2 DUSP10 ACAP2 RBM48 CAPN7 PHLPP2 SNX27 VPS9D1 SLC6A12 PIK3CA MLLT10 GREP1 CHD2 PRKAA1 SLC44A1 CYP3A5 FBXO44 UGT1A4 SMIM30 SEL1L CARMIL3 COPS2 ZNF587 UST CCNB1IP1 SKIC3 PCMTD1 TRAK2 AKR1C3 DHRS7 AKR1B1 SPART ULBP2 LEPROT TMEM167A TMEM40 MAN1A1 USP3 ZBED8L FPGT SESN3 DENND10 UGT1A6 SRGAP1 DYNC2LI1 TM2D1 EID3 CD164 KIAA0232 DRAM2 SPTSSA EDEM3 TTBK2 ASNS MGST1 IL6R FAM91A1 GLO1 TNFSF10 CCDC90B

Column: oncotarget-07-66003-s003.xlsx-Down_CKI2mgVSCtrl_48hr-Gene_ID
Caption: 2 mg/mL CKI and 5-FU for 24 or 48 hours respectively (Figure 2 and **Supplementary Table 2**)
Genes (1954): PUS1 POLR2A BDH1 RBM14-RBM4 LSR OAS1 CORO1A YIF1A TRAPPC2L U2AF1 PADI3 RNASEH2A DDX28 HDAC7 EGR1 MSI1 MYG1 NEURL1 KIF2C TFPT CEBPD RPP25 ELOF1 LGALS1 TOE1 CCDC57 ELFN1 ITGB5 S1PR2 NHERF2 GSC NAA38 SERTAD3 BUB3 CYP4F22 PRPF8 SYMPK DAGLA GALK1 ILF2 TRH H2BC11 FTSJ3 TAF15 COMT FN1 TROAP NDUFA9 UBA52 POLR2E BRSK1 ARPC4-TTLL3 LMAN2 SPRR1A SFPQ TMEM109 BUD23 SPRYD4 INCENP TOMM5 NCAPD2 IFITM10 MIDN MUC5B MRPS18A MGAT1 MRPS18B PPP5C ETS2 RRP7A PIF1 RIOX1 ARID1A IRF3 MCRIP1 PGAM5 GTPBP6 KAT2A RPUSD1 STAP2 NDUFS7 DDR1 SUSD2 RPS16 G6PC3 SCARA3 GAS2L1 PTPMT1 EVPL TENM4 RRS1 SDHAF1 SNX17 SIAH2 MCM10 CENPO PPME1 GEMIN4 NDUFS3 YBX3 NPDC1 OGFR GREB1 KIFC1 AMER1 CHRAC1 TSSC4 CDCA4 MCM7 SYT12 SLC25A22 RNF223 CDCA8 HSPB8 DCTN3 KRT76 PAF1 GINS4 TSPAN4 SELENOW MYBL2 CARM1 RHOD DNPH1 B3GNT3 BLOC1S1 KRT78 KXD1 CCDC102A NUDT14 MRPL23 PRPF19 UNC93B1 IVD NHP2 WDR5 KIAA0930 KRT77 RASL10B KCNE4 RHOG EPHB4 NOC4L CSNK2B ANP32B ELAPOR1 H2BC12 BOP1 ACD PRDM11 AIP CENPA SNRPA PLEKHN1 EFHD1 CCDC9 RPP21 CDC37 PROB1 TTC38 MRPL20 MRPL49 DBNL ISOC2 GPAA1 RECQL4 ARHGAP1 REEP6 HSD3B7 PCDHGB2 PROSER2 ZCCHC3 NAA10 BCKDK IBA57 SERHL2 SPINDOC MZT2B ACOT2 SLC43A2 PDXP ADPRHL1 NONO MGP THOC3 BAD APOBEC3B MDC1 ACY1 ATP5MF-PTCD1 RGS16 MYO19 SSR4 ATAD3A NSUN5 CLPTM1L FMNL1 SLC2A4RG ADCY5 LRRC41 NOP16 GNG5 HEYL PLPPR3 PRXL2B RPSA TGM2 ENTPD8 PRELID1 MRPL37 NDUFC2 SLC7A1 NACC1 RBM38 CCND3 NCAPH2 NDUFB2 PCSK6 POLDIP3 RIN3 TMEM185B GPI KPNA2 TELO2 TIMCC RAMP3 R3HDM4 DDX23 ALDH3B1 RCL1 HROB PPRC1 MYL6 PTGES2 RPS19 NECTIN1 DBNDD2 SRM HMGB3 SDF4 CAMK1 SAMD1 GPR137 TMEM258 DPM3 TUSC2 ABCF2 IL4R HASPIN COA3 BANF1 DRG2 LRRC10B NDUFB7 CRIP2 IDH2 RPL7A TUBB4B USP18 COX6B1 TRIM25 EVL PNPO EXOSC5 PCSK2 EIF4A3 DNPEP HOXC13 SF1 KEAP1 RBM42 MGRN1 PLP2 ARRB2 UQCR11 PKMYT1 GCAT NTMT1 RUVBL2 LAD1 KDM2B ANAPC15 EIF3I EXOSC2 KDELR1 FAM222A ATRIP ID3 ELP5 TMEM9 TNPO2 EIF4A1 DEGS2 F8A2 POLD2 ASB1 CAMK2B FKBP4 GRK2 PGK1 PLXNA4 LHX2 CRPPA CRELD2 METRN EHD2 RPS26 TLNRD1 UNC119B CYB561D2 PRC1 VTCN1 RPS29 CASP14 TAF6 ZNHIT1 THOP1 HS3ST3A1 PPP2R5D CCNF EMP2 ARPC4 SLC10A3 AMZ1 PRKCSH NKAIN1 COG4 E2F2 TMEM163 SCAMP3 SPTBN2 USF2 EIF6 PLEKHA4 RPS14 PYCR2 DBN1 CTU2 OAZ3 GPRC5A EIF5A USP11 TSPO SELENOH SCNN1B VPS51 CHAF1A ATP6AP1 C1orf159 TMEM184A RUMY3 HYI MXD3 ZNF76 SLC17A9 SEMA3B ESPL1 PTRHD1 NOSIP TAX1BP3 ITPKA CALML5 ITGB4 MTHFD1L CANT1 HR GTF2F1 SIM2 SRRT IKBKE DGAT2 NXPH3 SPDEF IFITM3 NR4A1 AUNIP PRKAR1B DCXR PEX39 AK2 POLR3H NUP210 INHA DOK7 PAM16 EHD1 N4BP3 SHISA5 KRT19 PYROXD2 SRSF2 PSMB10 ANXA11 MZT2A CHERP LMNB1 PRMT5 ELFN2 PRRT4 RBM14 AP5S1 FBRSL1 PMF1 C8orf33 OAZ1 NUDT22 UQCC2 SLC29A1 TMEM14A CISH NDUFB8 FNTB DBF4B THSD4 PSME3 SMPD4 XYLT1 MGAT5B NBL1 SNX12 GFUS PXMP4 RPL41 GPSM1 PUSL1 RPS5 MUC1 LY6E EIF3G TRAF2 EPN3 TUBB6 NELFB CHCHD2 LPAR2 RHOV NELFA LMF2 ACTA2 PNP DHRS13 CYB561D1 AUP1 HBA1 SDC3 ATN1 LOXL3 NENF FOXD2 SORBS3 MED24 PODNL1 CCDC85B LRFN2 SPR LAS1L TRIM14 SZRD1 SENP3 TIMELESS WDR83OS BEGAIN PYCARD L3MBTL2 C8orf82 PSMB2 ZMIZ1 PSENEN E2F1 LETM1 UBE2C BEND3 NME1-NME2 ACOT4 TUBB2B SEMA6B MEPCE YJU2 HNRNPUL1 POLR2I DISP3 ZBTB9 POC1A NACC2 NPTXR TNFSF12-TNFSF13 KCTD15 RCC1L ZNF444 ZNF710 PCDHGB1 RPL18A ADAP1 LRFN1 TYRO3 IFI27 RMI2 SSNA1 C1QTNF6 POLDIP2 PEDS1 DUS2 AP1B1 SLC68A1 NT5C RTN4RL1 LRP3 MANEAL E2F8 MRPL57 GSTZ1 MPV17L2 TGFBR3L RARA HARS1 KLHL25 ZNF703 RPS11 ZNF282 RANBP1 FZD8 ELK1 SLC27A3 RIBC2 PMPCA IMP3 SNRNP40 PAFAH1B3 CYB5R3 SEMA4A LOXL1 MRPL38 TUBB2A ZNHIT2 VGF ISG20L2 TMED1 MAP1S TMPRSS3 APEH UQCR10 GSG1L RIMBP3C PDAP1 UBAP2L SLC35E4 KCNF1 WNT3A ALX4 NDUFA11 PGAM4 TMPRSS4 RCC1 PMF1-BGLAP SORD CD320 RHBDD2 RIPOR1 CFL1 OAS2 ERF TRIP13 ZNF688 UBTF RAD54L FOXI1 MLLT1 FSTL3 UBE2S RTL8B APEX2 UQCRC1 PMEPA1 NECTIN2 SH2B2 ATP6V0D1 EPS8L1 RNF121 NPR1 PIH1D1 RNF208 TMEM54 CCDC124 RELA SCARB1 KRT18 ATP5F1D ACAD9 MYO1F ALKBH7 SF3A1 NAB2 SACK1D CLUH AGMAT SLC35B2 PAQR4 BTBD6 TNFRSF12A CXCL12 NAV2 TMEM222 ECM1 SLC25A11 DDX49 CLN6 ATP5MC2 GSE1 SDF2L1 RNH1 TTLL12 IMPDH2 NELFCD C12orf75 AP1S1 SYNPO2 TCF19 FSTL4 SULT2B1 PRR11 RPS6KA4 NTRK2 KRT81 SCUBE2 TRAF3 KLK6 SARS2 RAC3 RAB40C PGR MAP3K11 RET HNRNPAB REX1BD EIF3CL CHTF18 ARF5 H1-10 NFYC SMIM22 RRM2 KCNK15 PCDHGA12 FANCC SNRPB FN3K FBL TYMP AKAP1 IMP4 GLB1L2 MEA1 DHFR AURKA KIF26A UQCRFS1 CILP2 PPFIA3 COX8A MAZ CSTF2 ADI1 EIF3D CDC45 GATD3 CAPNS1 CYBA RAE1 ATXN2L UNC119 CHTOP PLOD1 GAPDH PCDHGB5 SLC2A1 IGFBP2 EPOP PHF19 YRDC TMEM205 IER5 MCM5 CNIH2 SLC27A4 PCLAF COQ4 DCPS PPDPF PCDHGC5 HNRNPD OSBPL5 NDUFC2-KCTD14 EXOSC4 MAPK4 TLE2 LRRC61 CKS1B PAGR1 NUBP2 PPP2R3B DMAC1 FKBP11 RPS19BP1 KRT79 HES4 POLR2L GPR27 PEMT LFNG NRARP AKT2 DMTN XRCC3 PLPPR2 RPLP2 ADRA1B TADA3 PSKH1 FMNL3 SLC25A6 QTRT1 NR2C2AP GOT2 NPRL3 SLC52A2 NDUFV1 SLC27A5 SLC5A8 CCT3 PRR15L THEM6 ORC1 FOS CENPN ATP5F1B FAAP24 XBP1 SYK B4GAT1 RPL18 GGT1 ADRM1 CENPM HNRNPL ERAL1 FANCA LSM7 NUDT1 SLC25A39 MICOS10-NBL1 MYBBP1A ARL6IP4 NOS1AP TNFRSF18 HRAS FRMD4A MRPL54 CRCP GRK6 REEP4 SLC25A15 SF3B4 TRIP6 PRR36 HPDL ZNF629 TEAD4 CPLX1 PQBP1 ALDOA AREG APRT NDUFB9 ASL PSRC1 OPA3 ID1 TRIM28 PHLDA2 SMARCB1 MBOAT7 SERPINH1 CUEDC2 SACK1A SULF2 FEM1A ACOT1 PLK1 FOXRED2 PRR13 PARP12 C2CD4D DCTPP1 GFRA2 HMBS UHRF1 PCDHGA11 DHTKD1 TEDC2 DDX39A BID SNRPC RPP25L SLCO3A1 BOK SCO2 SERPINA3 ZFPM1 DDB1 BMERB1 CAD ZNF593 ADPRH TRAM2 SMAD7 FLYWCH2 LTBP3 TONSL SDHA TIMP3 PCDHGA5 BIRC5 MAD2L2 CBFA2T3 NPEPL1 SLC35A4 TMPRSS6 DCAF15 MCM3 CKMT1B INPP5D PCDHGB7 AEN IPO4 FASTKD4 DHRS4 ALDH3B2 SH3BP1 SAFB FOXC1 TICRR CALR STIP1 KCNK12 TYMS DHX30 GTF3C6 HIGD2A ARMC6 CDC25A SLC16A14 MSX2 PCDHGA6 NDUFB11 RPSA2 MFAP2 FDPS FAH CLTB DHX37 NME1 LMX1B TMEM101 TAPBPL DHPS URGCP-MRPS24 FANCD2 NUP85 PSMB6 ACOX2 SNRNP25 IFI35 PTGFRN TPX2 C5AR2 AURKB ALG12 APH1A BAK1 SPC24 RPL29 RNF167 TST GHDC NOL3 CCN1 DDX54 ZNF367 SNU13 TRMT112 TIMM8B STC1 TECR TESMIN TMT1B EFTUD2 STK32C PAK4 CCDC97 DOLPP1 AMIGO3 PGLYRP2 NDUFS6 ZWINT RRP12 RRP1 ZDHHC12 FZR1 SYNGR2 DUSP9 PRIMA1 LRRC46 TRIR TRPV4 RPLP0 BHLHA15 STK11IP MRPS7 SRC URM1 EDF1 WASF2 RTL6 PPP2R1A ACOT7 CHMP1A DHRS11 NEURL1B TRIM39-RPP21 LIPE DNAAF5 TUFM COPZ1 MRPL28 GPR68 YBX2 CDCA5 IL20 ACP2 RFT1 NUBP1 MKI67 FOXM1 SOX3 CCT7 PSMD8 PHPT1 RIN1 NFIC CCNB2 AHCY MPG SDSL ERFE TMA7 MRPL9 DNASE1L2 BRMS1 FBXL19 USP5 PTGES F8A3 CDK16 IFRD2 BTBD2 CIRBP HS6ST1 SLC1A4 SLC25A3 H2AC20 CHMP6 PRDX5 WDR18 MACROH2A2 RUVBL1 RAB1B UQCC3 MRPS34 MRM3 NCAPH PNKD NBPF6 S100A16 DHRS4L2 GATA4 DMAC2 AP2S1 PPP1CA KRT4 CERS1 CNP ZFP36L2 TFF3 BCL7B MACROD1 CST3 POLD1 CDKN1A WIZ RNF26 PFKL OLFM1 WDR54 MRPL4 PARP10 TMEM79 OTUB1 ATOX1 PBX1 PRPF6 IER2 SYNGR4 MGMT TFAP4 ARF3 ADSS1 FAM174C KRT1 NUP188 PMP22 NCLN SELENON NUDT8 SIDT1 MAP3K6 HIRIP3 ORAI2 CXXC5 NEDD8 OSR2 EBP EIF3C RTL8A ICAM3 BRINP2 PGAM1 ZDHHC24 GABBR2 SERTAD1 FN3KRP FKBP10 NUDT16L1 RGS3 COA4 UBE2Z NDUFS8 NDUFA3 KLC2 ALG3 CCDC86 SYT8 CDC20 B4GALT1 PHF2 PKM UBE2I SIK1 NHERF1 PCDHGA2 CDK4 FADS2 PYCR1 BCL7C RER1 UBALD1 PPAN-P2RY11 RPL27A GSK3A NCS1 SEPHS1 GNG13 ACTL8 NAT14 KRT23 PCIF1 CCN5 MAPK8IP1 LDLRAD3 LARGE2 MESP1 TCOF1 ASCL2 PPAN MED22 SRA1 ALKBH2 LLGL1 TMEM201 C19orf33 PLIN4 ARHGDIA REEP2 NFIX RASD1 STK11 S100A11 SUV39H1 METTL26 DNMT1 ELOB OASL TXNDC15 UNG SERF2 MATK AGR2 LRRC26 BLOC1S3 HMG20B FDX2 FNDC10 ZNF618 MRPL12 GABRD ALDH4A1 IRF2BP1 ABHD14A-ACY1 MMACHC PCDHGA1 TXNRD2 PCDHGA10 CTXN1 SLC46A1 CIAPIN1 KRTCAP2 MTLN PPIB MRM2 MAP2K3 TARBP2 OXA1L UBALD2 RPL28 ECSIT PATZ1 UBQLN4 CTBP1 DDTL SLC25A10 PRR3 RPS15 RAD51 CYP2B6 SLC25A5 TWIST1 CDC6 PTPN18 DBNDD1 PPP1R10 FIBCD1 FIZ1 GRIK3 FCMR NUP93 RBM4 HYAL3 H2AJ ODC1 TRAPPC5 SAC3D1 MAGEF1 CDC25C PCDHGB3 EIF3B CAPZB POLR3K PET100 ETFB CITED4 HSD17B10 PPP1R14B MTA2 FBXL18 U2AF2 GPR153 MCRIP2 LRG1 EIF5AL1 MED16 OAS3 SNAI1 PSMC3 DPCD SART1 HTRA1 ITPK1 SCAF1 DOK1 IMMP1L RELT UCK2 COMMD4 MYD88 JOSD2 ATP6V0C INAFM1 AGPAT3 RBM3 CTSD PABPC4 LDOC1 SLC35D4 C1QL1 GFRA1 TUBA1C CTDNEP1 DNLZ BST2 RAVER1 TUBB3 KCNH1 VPS72 PPP1R35 ABHD16A TIPE1 COPE GJB3 GRWD1 ZNF768 CLIC1 YIF1B RRP9 HNRNPM IRAK1 PHF5A RUMY2 PPIA LSM4 LYPD3 NR2F6 CCDC85C EMD NELFE NUP62 POLR1G RUSC1 SDK2 ITPA PSMD3 TEX14 IFI6 SPC25 VPS25 GINS2 MBD3 NDUFS2 CKMT1A RFXANK PARVB GPS1 ARX CHCHD10 RPLP1 COPS9 TMEM229B THBS1 EPHB2 PCDHGA7 TLCD3A MRPS2 GALNT14 SCAND1 TM9SF1 BCL2L1 VPS52 S100A13 UBA1 PYCR3 PRMT7 RPL8 ERI3 BMP7 RIMBP3B PCBP1 SAMD10 C2CD4C S100A8 RIMBP3 PFN1 DRAP1 SPATA2L UBL5 TBL3 PREX1 PVR ENTREP3 GADD45GIP1 DTD1 SHMT2 CHTF8 PTMA DNAJC22 RHNO1 RPL36 CPT2 SAPCD2 PCDHGB4 PFAS CRLF1 CTDSP1 HPS6 SAMD11 IRF7 TXN2 CDK2 ALOX15 FOXRED1 DTX3 PCGF2 ADCY1 HAUS7 SPATA2 RPS6KB2 FIS1 DYNC2I2 SSRP1 B3GALT6 AKT1 H1-0 SMOX DDB2 RAD23A IGFBP4 ADORA1 MT2A NEDD8-MDP1 TMEM238 LRRN2 SPAG5 CHD3 MRPS16 KRTCAP3 PMM2 SLC38A12 BSG MRPL11 FLOT2 SNAPC2 ZP3 EIF4E2 IL27RA SCAMP4 H4C11 DHODH DTL ADRA2A RPH3AL STING1 UQCC4 FPGS S100A9 MIF LRRC59 FOXO6 BMPER FBXW4 RCOR2 SF3A2 TUBB TACO1 CLEC11A FEZ1 KHSRP RPL13A IGFBP6 TIMM10 COTL1 DUSP2 NME2 IQGAP3 WIPF1 SMPD2 DDA1 AKR7A2 WRAP53 CMPK2 ARHGDIG FHL2 RTN4R RAN ROMO1 ARAF DAPK2 PLIN5 SLC66A2 MAGED1 TUBA1B TKFC INO80E CCDC22 FGF18 ARF1 RPL10 DNAJB12 MTFP1 EWSR1 PRR7 SMAGP PCDHGA4 AK1 HTR1E P3H4 RPL13 MED29 GSS CCDC137 KCNQ2 ADCY3 CARD10 RPS10 ZBTB12 ATXN7L2 ACTB RNPEPL1 CNPY3 ZG16B MRPL41 TUSC1 TRIM65 CLSTN2 WNT10B SERPINA1 DDX56 MAEA CORO1B TPM3 DDX39B SIVA1 TPI1 CCND1 RALY PTBP1 ZHX2 SLC61A1 SLX9 CHID1 CARD14 OSBP2 RAMP1 FAAH PRDX2 LRWD1 SFN DTYMK MARCKSL1 TRMT61A FBXO6 ARNT2 ENDOG TMEM18 IFITM1 LRP5 MRPL21 TSEN34 TMEM121 NRM TRIM47 GET3 IGFBP3 PADI2 NDUFB10 JUP POLA2 TSFM SAE1 PCDHGA3 FAAP100 RCC2 JAG2 ATXN7L3B CDK2AP2 STARD10 ABHD14A SLC16A3 TRAPPC1 RPS2 ECI1 CYC1 SYDE1 CD2BP2 PPIE UBE2T IRF9 METTL1 C1orf122 ISG20 TIGD5 POP7 ZBED1 BYSL RPS28 NOP56 CDKN2C EEF1D TBCD CIT CXCR4 SLC25A19 HMGB2 SGK1 CENPB XRCC6 TGIF2 MAB21L4 CAPG TRAP1 CFD EPN1 ORAI1 PMVK AGTRAP HMCES PEX10 MAP2K2 GTSE1 PCNA LGALS3BP WDR62 DEXI ARHGEF19 CNPPD1 SLC1A5 ECE1 RPS9 TRAIP AP2M1 RAB11B GATA3 PCDHGC4 MDK AQP3 MCM4 TMEM164 ZNF689 DPP9 TAP2 ETV4 PODXL2 NME4 SDHC PES1 ACTG1 TBCB MPDU1 HMGA1 TIMM44 HBA2 GFER RASA3 RAPGEFL1 CABLES2 PA2G4 NAGA ACACB ATP5MF PSMB3 CRABP2 LYPLA2 ZNF414 PIN1 LSM2 TOMM6 PRMT1 DECR2 HDGF HCFC1 TOMM40 VKORC1 WNK2 DPH2 PITX1 GANAB MVB12B CAMK2N2 PDK2 XRCC1 SLC24A3 SGF29 ALDH16A1 LYPD1 HJURP PDZK1 RPS10-NUDT3 ABHD17A SPRN TACC3 FBXO46 MRPL17 FUS SF3B5 PSME2 UNC5A GMPPA PEDS1-UBE2V1 LAGE3 MMP9 H4C12 DGCR6L SNX15 SRSF9 ERBB2 SPRR1B FDXR PLEKHO1 NAA60 PTTG1 TPGS1 CRABP1 ATP5MC1 HM13 VASN DOHH CD81 DNAJC11 DDT PLEKHJ1 NCBP2AS2 PPIF DDX11 SLC35B1 STMN3 MRPS12 NFKBIB KRT8 PPP1R16A PTPA RFC2 LRFN4 AVPI1 SMARCA4 TP53 AKT1S1 VARS1 MRPL2 MCRS1 ZNF428 TFF1 ZC3H7B ARHGEF39 GMEB2 STOML2 BAX SAP18 DNMT3B HAX1 TMX2 SPOUT1 EMC10 ZMYM3 TUBA3E CALM3 UBIAD1 CHLSN ISG15 MRPL52 NT5DC2 JUNB RTKN DUT THAP11 FKBP8 GMPPB ARMC5 ZBTB45 GINS3 ADISSP JPT1 PCBP4 HNRNPA0 RNPS1 LY6G5C ICOSLG EIF3K BCL2L12 VCP CCDC74A SLC39A3 NMB KIF20A ASF1B VWA1 COPS6 KLF16 IGFLR1 PELP1 A4GALT ASPNAT MYADM CYB561A3 ACTL10 LMNB2 TCIRG1 CCNB1 PKP3 H2AX IFITM2 NDST1 IDH3G TMEM250 CCAR2 PIGO GDF1 MRPS24 SHPK H2AZ1 FEN1 ZNF777 SPRYD3 SLC19A1 AIF1L PTMS USP22 CHCHD5 PCDHGB6 TIMP1 MLST8 AAAS HGH1 SFXN2 KMT5C HNRNPUL2 KLC3 EMX1 NDUFA13 YDJC MANBAL CLDN7 CYP2S1 MARVELD1 HDHD5 KIF22 SMPDL3B AP1M2 DPYSL4 CXCL16 FBXW5 CES2 DPM2 DMPK DHRSX TIMM50 NKIRAS2 CRTC1 MAD1L1 CCNA2 CDCA3 UBB ALG1 C19orf53 GSTO2 RAB8A FBXW9 ACKR3 PCDHGA8 MCM2 COMMD7 RAB36 MSRA F12 NPM3 TTYH3 ZNF488 SLC39A4 AURKAIP1 COQ2 RIMS4 TMEM223 PAXX TFDP1 BACC1 RPL35 ASTN2 MRPS26 NRSN2 TP53I11 ASCL1 GINS1 PCBD1 PXMP2 SHROOM1 GNA11 UBE2M CDSN NDUFB1 CHAF1B CELSR2 MDH2 PHB2 MRPS11 MRPL34 JMJD8 SWSAP1 TAPBP LANCL2 PSMG3 RBPMS ADCK2 SNRNP70 FAU PLEK2 FZD2 HMGN2 PACSIN1 CDC42EP1 CLPP SMTN DAB2IP DOLK POLE IRX3 MSRB2 IER3 TP73 CALHM2 IGSF1 EXOSC6 NAXE CXCL14 C1QBP SGTA IQANK1 EFHD2 PPIH FAM86B1 EME1 DPF1 CSTA AAR2 PDZD4 LIG1 PRR19 MTHFS HSD11B2 SIX5 RNF40 MTHFD1 NME3 TMEM97 S100A7 TNFSF13 CDT1 B4GALT2 SHMT1 PYM1 AGPAT2 CSRNP1 ATP1A3 BRI3BP GAL MRPL24 TMUB1 SACK1H SLC39A1 TIMM17B DNASE2 FANCG KCNK6 TPRN POLR2G SRF RGS19 FARSA P2RY2 NDUFA7 FOSL1 C1orf226 ATAD3B PUF60 PCDHGA9 PSMF1 BCAT2 NRGN ATF5 PLOD3 STUB1 SLC37A4 ESRP2 GNB2 ARHGAP33 KIF18B R3HCC1 CTPS1 TCTN3 EMC9 CCDC106 TMCO4 HACL2 ZNF511 NICOL1 AIMP2 TLE5 NES CPNE2 PIMREG NOP9 MAMLD1 UPK2 DAZAP1 CENPW SF3B3 CBX5 FAM110A TEDC1 NLE1 LMNA SMARCD2 AP1M1 MAOB NXT1 BCKDHA TUBA3D PCDHGC3 CKB EEF2KMT RFC5 STEAP3 FIBP ALYREF TLCD1 DUS3L IL2RB NOC2L MPP2 KIAA2013 F8A1 DPP3 PRKACA CD99L2 FAAP20 EFNB1 ECHS1 MRTO4 POLR2F CIAO2B TK1 TAGLN2 SDK1 CYB561 TOMM22 PHB1 NUDC ALDH1B1 KCTD11 HSPBP1 SNX8 P2RX5 TUBG1 KCNK5 SCAMP5 CD151 GSTO1 CLPTM1 PRSS23 FGD1

Column: oncotarget-07-66003-s003.xlsx-Up_5FUVSCtrl_48hr-Gene_ID
Caption: 2 mg/mL CKI and 5-FU for 24 or 48 hours respectively (Figure 2 and **Supplementary Table 2**)
Genes (219): MROH6 CYFIP2 PRICKLE2 H2BC21 ZNF219 CYGB PNRC1 ABCC2 ABCC3 LMCD1 MREG DKK1 SESN2 ORAI3 THBD CLU SOX9 ANXA4 TRIB1 SERPINA3 CRACR2B CTSL PIK3IP1 ACTA2 CPT1B RHOV CALCOCO1 CAPN13 RAB30 BTG1 C14orf132 BHLHE40 TNFRSF10B SEC61A2 BTG2 PMEPA1 SIK1 RASD1 GM2A TNFRSF10C TBC1D3C SEMA3B RHPN1 TRAPPC14 NDUFAF8 DUSP4 PLK3 MAMDC4 SMAD3 BAX DDIT3 TXNIP CD44 GPR87 ATP8B2 FOSL1 DGKA SQSTM1 TBC1D3K IER5 PMP22 DAPK1 UPK3BL1 DUSP3 SERINC2 TFF1 LGALS3 PGPEP1 TMC4 LURAP1L STOM CITED2 FBXO44 CAPN2 TMC6 HSH2D TP53INP2 TP53INP1 TGIF1 ANXA2 AEN BBC3 BATF ATF3 PINK1 GRHL3 IGFBP3 ALS2CL CMBL PTPRU PISD FDXR TMOD2 GABARAPL2 TP53I3 ANKRD13D AKR1C2 CGA AQP3 H2AC19 GPRC5A PIK3R3 SPATA18 LIF H2AC18 S100A10 LXN SPNS2 RND1 KIAA0513 VAMP8 S100A9 RFTN1 CEL TBC1D3 DYRK1B MVP GADD45G PARM1 PBXIP1 FSTL4 DUSP10 ZNF337 AREG H4C8 MB GSN GDF15 ACER2 ATP6V1G1 STX1A HES2 DDB2 BAG1 ACBD4 TBC1D3F GLUL EPS8L2 TBC1D3L PIDD1 FLVCR2 XPC RTL5 YPEL3 LIMA1 CLCF1 KRT81 RAB24 EDN1 CCDC90B LRATD1 RNASET2 MAFK PLAU SLC52A1 RHOU CYP1A1 IQCN DDIT4 PHLDA3 TIMP3 KANK3 CDKN2B FAM227B CDKN1A GABARAPL1 FADS3 LIMK2 GLS2 EPAS1 RHBDF1 ATP1B1 BMERB1 NRP1 CD59 SAT1 KRT80 ID3 ST3GAL1 ZC3H12D ARRDC4 LOXL2 RPS27L MAP3K12 ELF3 TBC1D3H NECTIN4 CPE MDM2 CDK10 GADD45A CAPN8 TSPYL2 ISCU TSPAN31 ETS2 TERF2IP SYTL1 BCL2L1 TCEA3 N4BP3 JUNB ZMAT3 RNF224 RRM2B AKR1C3 KRT7 OCIAD2 TM7SF3 PHLDA1 IRF9 PAQR6 ENTPD1 SLC12A4 TSC22D3 CLCA2 FHL2 RFX5 CDC42BPG

Column: oncotarget-07-66003-s003.xlsx-Down_5FUVSCtrl_48hr-Gene_ID
Caption: 2 mg/mL CKI and 5-FU for 24 or 48 hours respectively (Figure 2 and **Supplementary Table 2**)
Genes (470): SAE1 CDC42EP2 GINS4 RTN4RL2 KCNIP3 CENPO BCL2L12 TUBA1C SKA1 GSTO1 KIF23 TICRR TLCD3A CEP55 LHPP UNG SLC25A3 NEIL3 BRCA2 RPL10A RPL12 MNS1 NRGN CCNB1 PHF19 E2F2 CARHSP1 NSD2 PRIM1 FUS EXOSC2 POLQ NUP188 TYRO3 PLP2 CENPM PACSIN1 HNRNPUL2 CENPE TUBB TACC3 LRR1 TRIM25 RFC5 RAD51AP1 NRM AIF1L P2RX5 SAPCD2 COTL1 H2AZ1 SSRP1 WDR76 E2F8 RNASEH2A CASP2 TROAP RAC3 NUP93 HAUS8 POLD1 H2BC17 KPNA2 PAQR4 DBF4B SRSF2 SHMT1 CALML4 PLEKHO1 PRR11 SKA3 CMC4 HES6 RUMY4 CNTFR AURKA DSCC1 IQGAP3 DEPDC1 KIF22 SGO1 HEXIM1 FOXRED1 HASPIN ZNF367 ARHGAP11A OIP5 BUB1 KIF2C HMGB2 SMPD4 TFDP1 SF3B3 TMEM121 LHX2 TRNP1 ERCC6L HJURP CALB2 EIF4A3 TPX2 TUBG1 MACROD1 KIF11 MT2A HNRNPA1 POC1A TRIP13 CHTF18 TEX19 OXCT1 ALYREF SKP2 GLB1L2 GLA HSPA2 CDC25A FAAP24 MRPS2 ORC1 RANBP1 TTC38 FANCD2 DPYSL2 SFXN2 HAUS5 H2AJ ESPL1 SPC24 GINS1 NCAPH CALM3 RMI2 STMN1 NUP85 CDK2 EBP CHAF1A TK1 RACGAP1 CENPW NOP56 CDCA4 FNDC10 DHTKD1 KIF26A FAM222A ZP3 SUV39H1 RAD51 CCNF CDC25C JPT1 NT5DC2 FANCG ORC6 HROB ZWINT HAUS4 ENTREP3 HMGB1 CENPN TCF19 NUDT1 H2AX TCOF1 SNAI1 ANP32B OXA1L PPIH FMNL3 F12 ARHGAP33 KHK KIF20A NCAPD3 ATAD2 MCM10 LRRC20 DPF1 TIMELESS SPDL1 NES FAH CEP78 CKAP2L XRCC3 MCM7 CBS PTP4A3 CENPA RUMY1 NCAPG HAUS7 FANCE E2F1 PSRC1 MCM6 TONSL SLC25A15 LOXL3 C2CD4C ODC1 CLSPN SRGAP2 EIF5A APOBEC3B XRCC2 SHMT2 CENPF ASPM CDCA8 DHFR GRK6 TUBA1B POLE PPIF TEDC1 BPHL CDCA5 UHRF1 FAM216A H1-0 H2BC11 FANCA MCM5 MYO19 RRP1B LRP8 IGFLR1 HMGA1 NCAPD2 BUB1B SHCBP1 RPA3 LIG1 KIF15 C5orf34 CKS1B FDPS CDK1 H3C8 CENPH RRM2 SEPHS1 RIBC2 HIRIP3 C21orf58 H3C2 TOP2A GNG7 EEFSEC LDHA KCNK5 NASP TTK TUBB4B METTL3 SORD MAD1L1 IL17RB TAF15 TBCD MT1X CDC45 PIMREG PIF1 FANCC ADAM11 KCNS3 HMGN2 PCLAF RAN ACLY PCBP3 FKBP5 ELAVL1 RFC2 CHLSN HNRNPAB RPS9 TMPO NECAB2 PSMC3IP COQ2 POLR1E ANLN RRM1 SLC25A19 CPNE2 CCNA2 DUT CCHCR1 MELK SLC25A10 SPC25 MAD2L2 NUDT8 KIF4A EFHD1 EPOR ADCY3 SMAGP PCK2 WDR62 RFC4 CHEK1 SACK1D KNL1 HMMR SMTNL2 CHAF1B INCENP PKMYT1 DNMT1 RPL3 MCM4 MDC1 ADARB1 ADISSP APOBEC3A_B ATRIP ANXA5 FIRRM SH3BP1 NLE1 TIPIN WDHD1 MXD3 DTYMK ACAD9 RPS2 LMNB1 BRCA1 EIF4EBP2 EXO1 IMPA2 BIRC5 RHNO1 DCLRE1B CCNB2 PASK CIT CDKN3 MYBL2 CCDC74A ASF1B POLA2 DDX11 KCNAB2 CDT1 RAD54L FEN1 KIF14 HIP1 DTL PTTG1 KIF24 UBE2C ENHO TEDC2 H2AZ2 CA8 DARS2 CTPS1 CENPK FOXRED2 PRC1 MIS18A GEMIN4 PRIMA1 GPRIN1 TIPE1 DNAJC9 CDCA2 CCNE2 LMNB2 YBX1 TEAD4 CAPN5 ITPKA CDCA7 NUSAP1 ODF2 LSM2 DLGAP5 GINS2 RUMY3 DOK1 CDC20 MAD2L1 OLFM1 SPAG5 HMGB3 MTFR2 OAS3 PLK1 PTMA FSCN1 FBL YBX2 TUBB4A NOP53 DEPDC1B TDP1 H1-10 NUF2 CDC6 THOC3 SIVA1 ARHGEF39 GINS3 CENPU SLC25A5 RUMY2 TRAIP CDKN2C MCM3 RNF26 CHRNA5 CORO1A ARRB2 MESP1 RFC3 DNMT3B MTFP1 PYCR1 AURKB NXPH4 FANCI WRAP53 CABLES2 C9orf40 PARVB SLC29A1 TMEM109 UBE2S TRAPPC9 CENPI GTSE1 PHGDH PBK ASRGL1 RECQL4 KIF18B REEP4 FN3KRP MTHFD1 HPDL NCAPG2 BEND3 CNIH2 HADH CDCA3 TMT1A FOXM1 NPR3 MKI67 TMEM97 BDH1 TNNT1 KIFC1 BLM KNSTRN NEK2 UBE2T MOCOS EME1 NDC80 MCM2
